Paper: PMC9215054
Source: Rummagene, which extracts columns of genes from supplementary tables. Genes are given as human symbols even where the study used another organism, and not in the table's order.

Column: 12974_2022_2524_MOESM3_ESM.xlsx-Sheet1-name
Caption: and reverse-transcribed to cDNA using a qRT- PCR kit (Invitrogen) following the manufacturer's instructions [**3**]  Additional file 3: Table S2. Primers Information of qPCR Experiment
Genes (7): GPER1, GABRA3, GABRA5, GABRB3, GABRB2, GABRA2, GABRA1
